Source: Rummagene, which extracts columns of genes from supplementary tables. Genes are given as human symbols even where the study used another organism, and not in the table's order.

Genes (115): A2M, ABCB1, ACAN, AFM, AFP, AGBL3, ALB, ANTXR1, APOD, APOH, ARGLU1, ARMC9, ATP1A3, ATP5F1A, AZGP1, BASP1, BHMT, BIN2, BMAL2, C1QTNF3, CD109, CD47, CD63, CDH11, CDH2, CHGA, CLTC, CP, CPN1, CRMP1, CYP2C8, CYP2U1, DACT1, DENND2B, DNAJC13, EGF, FAM234A, FAM47A, FBN1, FLG2, GAP43, GDI1, HGFAC, HMCN1, HPX, HSPA8, IDH1, IGSF3, IGSF8, ITGA1, ITGA3, ITGB3, KCTD11, KIF11, KIF13B, KIF18B, KIF22, LAMA4, LAMB1, LAMB2, LRRIQ1, LTF, LYST, MARCKS, MECP2, MED23, MGAT5, MTHFD1, MTMR3, NCAM1, NCAM2, NLRP2, NUP160, PCDHB11, PCLO, PDCD10, PKM, PLD3, PLTP, PLXDC2, POSTN, PPIA, PRSS3, PTK7, PYGL, RDH14, RFTN1, RGS22, RUVBL2, SCG2, SERINC1, SERPINA1, SERPINA7, SERPINC1, SOX30, STAM, STX2, SYT11, TAF5, TBCK, TCAF1, TEKTL1, TENM4, TSG101, TSR1, TTYH3, TUBB4A, UPB1, VAT1, VCAN, VGF, XPR1, ZG16B, ZNF318, ZNF451
Column: 41420_2025_2845_MOESM2_ESM.xlsx-Table_1_-Fold_change-Unnamed_2

Paper: PMC12639138
